Source: Rummagene, which extracts columns of genes from supplementary tables. Genes are given as human symbols even where the study used another organism, and not in the table's order.

Genes (200): ITGAV ECM2 PFN2 PLOD3 COMP FAP FOXC2 GJA1 CCN1 CXCL12 LRP1 ITGB1 TNFAIP3 IGFBP4 PLAUR PTHLH SDC1 SERPINH1 FLNA NOTCH2 TNC FSTL1 EMP3 VEGFC CD44 MCM7 NT5E FMOD GEM GADD45B COPA APLP1 SERPINE2 PRSS2 PLOD2 IL15 SGCB PRRX1 COL5A1 TFPI2 RHOB FGF2 SNAI2 IGFBP3 CDH6 SDC4 MXRA5 ABI3BP ECM1 CXCL6 P3H1 IL32 TGFBI COL6A3 TAGLN ACTA2 FAS MATN2 ENO2 SPARC COL8A2 COL1A1 NNMT MMP3 SERPINE1 MMP1 TNFRSF12A COL1A2 EDIL3 HTRA1 CALD1 BMP1 SAT1 TPM2 PTX3 PDGFRB PLOD1 GREM1 BGN GPX7 SGCD FBLN2 PPIB CAP2 FBLN5 MYLK CD59 ITGA2 TNFRSF11B JUN CALU DKK1 COL4A2 VIM VCAM1 DPYSL3 PMP22 SLIT2 SLC6A8 OXTR TIMP3 LAMC1 TIMP1 LRRC15 VCAN CAPG FSTL3 ELN EFEMP2 FN1 ANPEP CRLF1 GLIPR1 PVR CADM1 CXCL8 QSOX1 SPP1 MMP2 GADD45A CCN2 LAMC2 WIPF1 CDH2 SFRP1 THBS1 COLGALT1 AREG LAMA1 DAB2 LUM RGS4 LAMA3 GAS1 IL6 TPM1 THY1 TGFBR3 COL4A1 SGCG POSTN COL16A1 MSX1 PCOLCE2 BASP1 MGP DST ITGB3 MAGEE1 LOXL2 COL6A2 MATN3 COL12A1 CXCL1 CTHRC1 SFRP4 FUCA1 COL3A1 NID2 ITGA5 MMP14 TPM4 SNTB1 LGALS1 FBLN1 BDNF SPOCK1 VEGFA SLIT3 PDLIM4 FERMT2 ITGB5 FBN1 COL7A1 SCG2 IGFBP2 LAMA2 LOXL1 CDH11 ADAM12 COL11A1 LOX INHBA MEST GPC1 THBS2 PMEPA1 MFAP5 COL5A2 MYL9 DCN FZD8 NTM ID2 COL5A3 PCOLCE TGFB1 TGM2 FBN2 WNT5A
Column: 40478_2025_2036_MOESM9_ESM.xlsx-Sheet1-Unnamed_1

Paper: PMC12145596
